Gene lists read by software from the paper's tables and supplementary files (Rummagene). Names were converted to human gene symbols, whatever the organism studied; row order is not kept.

Genes (202): LRRC59, PMAIP1, SMLR1, TRIB1, GCLM, INO80C, UTP14A, TRAF3IP2, GPAT3, DUSP6, STX3, MTHFD2, MYOM3, RPF2, LGALS3, HK2, SLC22A7, CD55, RBM24, SRGAP1, PALLD, HSPH1, STC2, FOXO4, GTF3C6, UBE2Q1, ATF3, RCN1, ACSM3, CEMIP2, SDC4, MTHFD1L, TSC22D2, TARS1, CD9, SMIM13, TNFSF14, UTP15, PSMD11, TES, KPNA4, GOT1, NDRG1, CHDH, EGLN3, RAE1, EAF1, JAG1, EIF3J, SH2B3, PRPF38B, TNFRSF21, CDH1, EIF2B2, ZFP36L1, EZR, LURAP1L, AVPI1, PECR, RSRP1, HMGCS2, SLC39A4, SPRY1, ANTXR2, AK2, HOXD1, ARIH2, SLC20A1, DDC, CPEB4, CFAP298, SLC38A4, FILIP1L, KLF6, YRDC, SAT1, PLA2G12B, ZUP1, MBNL2, MANF, CCL20, TUBE1, DTNA, BAZ1A, NEDD9, ITGA2, AKAP12, ISM2, PRNP, ABCB1, TNFSF10, PLIN2, PCK1, PRLR, RCL1, SMPDL3A, PTPRN2, FAXDC2, AGTR1, NSUN2, GRPEL2, JMJD6, KRT23, G6PC1, FBLN5, SLC1A4, HBEGF, CEMIP, MXD1, SLC7A11, IGFBP1, HSPA5, OSMR, NFIL3, BAG2, XPO5, TOP1, KNG1, RNF10, TGIF1, SPTLC3, MOCOS, ODC1, OSBP2, IFRD1, GTPBP4, CHORDC1, FOXC1, YWHAH, SEH1L, DKC1, ZKSCAN1, PTRH2, SLC6A4, CYP8B1, CIRBP, JUND, SGK1, PPP2CB, ACSL1, GCNT1, IRS1, TRNP1, GRPEL1, SRPRB, BTG2, SOX4, F2RL1, BDH1, SLC35B1, DNAJA1, FLRT3, OSBPL10, ACSL5, PSME3, CTPS1, ARRDC4, SH3RF1, NME1, CSGALNACT2, MAP1B, SPRY4, SGMS2, GLRX2, TMEM37, AAGAB, AMDHD1, ATP2B2, ABAT, IGFBP3, PUM3, CDR2, PAK1IP1, MMP11, WDR77, FOS, SELENOS, CYP4F3, YARS1, CYP7A1, HSPA9, TMEM268, UTP4, HSPE1, NOLC1, CYCS, PFDN2, MCL1, HNRNPAB, DEPTOR, THBS1, CLDN1, GCLC, MAK16, C6orf89, POLR1C, WARS1, RGN, SMIM14, GART, MAP1LC3B, UBASH3B
Column: 41598_2017_7757_MOESM4_ESM.xlsx-GENEE_RNAseq_clust-Ensembl_Gene_ID
Caption: to determine significance of enrichment of DE genes within DE H3K27ac regions (Supplementary Table **S3**)  Supplementary Table S3

Genes (202): BAZ1A, JAG1, MANF, PMAIP1, HMGCS2, PSME3, DTNA, GCLM, EZR, PRLR, MTHFD2, FBLN5, TOP1, EIF3J, CYP4F3, SPRY1, GCNT1, LURAP1L, SPTLC3, JUND, HSPH1, MT-ND3, RGN, CYP8B1, AVPI1, UBE2Q1, PRNP, AGTR1, HSPE1, NOLC1, PRPF38B, KRT23, UTP4, SMLR1, NSUN2, FOS, SOX4, RNF10, ACSL1, SPRY4, ACSM3, ARIH2, CD9, PLA2G12B, JMJD6, SH3RF1, PAK1IP1, ITGA2, STX3, CYP7A1, ATF3, CHORDC1, TRIB1, KPNA4, SDC4, BTG2, TMEM268, CCL20, SRGAP1, SMIM13, TRNP1, AK2, CDH1, CEMIP2, TMEM37, HSPA9, KNG1, PLIN2, CEMIP, ARRDC4, SELENOS, TGIF1, HBEGF, UTP15, SRPRB, SMIM14, MOCOS, HOXD1, TARS1, PFDN2, CTPS1, YWHAH, IGFBP3, INO80C, CIRBP, EGLN3, SH2B3, DKC1, SEH1L, SLC22A7, GPAT3, WARS1, XPO5, GRPEL2, FAXDC2, CSGALNACT2, PPP2CB, NFIL3, RCL1, RPF2, DUSP6, MTHFD1L, PCK1, MCL1, FILIP1L, RBM24, CFAP298, SAT1, ATP2B2, ABAT, TUBE1, HK2, G6PC1, YRDC, MAP1B, ACSL5, ISM2, GTF3C6, PECR, ZFP36L1, GCLC, OSMR, SLC20A1, POLR1C, ZKSCAN1, YARS1, MAK16, IGFBP1, CD55, EIF2B2, C6orf89, NDRG1, IRS1, RAE1, LGALS3, SLC38A4, HNRNPAB, TNFSF10, LRRC59, TES, UBASH3B, CLDN1, CHDH, TSC22D2, MMP11, BAG2, AKAP12, ABCB1, PALLD, SLC6A14, SLC39A4, UTP14A, THBS1, DDC, KLF6, OSBPL10, TNFRSF21, MAP1LC3B, MYOM3, BDH1, MBNL2, ODC1, GRPEL1, SLC35B1, EAF1, SMPDL3A, PUM3, IFRD1, SGMS2, FLRT3, CPEB4, GLRX2, RSRP1, SLC7A11, SLC1A4, FOXC1, NME1, GART, WDR77, PTRH2, CYCS, TNFSF14, HSPA5, STC2, AAGAB, SGK1, GTPBP4, DEPTOR, OSBP2, ZUP1, ANTXR2, PTPRN2, GOT1, MXD1, NEDD9, AMDHD1, DNAJA1, SLC6A4, PSMD11, FOXO4, TRAF3IP2, F2RL1
Column: 41598_2017_7757_MOESM4_ESM.xlsx-GENEE_RNAseq_clust-Gene_Symbol
Caption: to determine significance of enrichment of DE genes within DE H3K27ac regions (Supplementary Table **S3**)  Supplementary Table S3

Paper: PMC5548911
